Source: Rummagene, which extracts columns of genes from supplementary tables. Genes are given as human symbols even where the study used another organism, and not in the table's order.

Genes (48): ADORA2A, BCL2, CALB2, CHRM1, CXCR4, DDC, DLX5, DRD1, DRD4, EGR1, EPHA7, FAM131B, FOXP2, GAD2, GDNF, GNAL, GRIA1, GRIK4, HTR2A, HTR2C, HTT, ITPR1, KCNIP1, KCNIP2, LSAMP, MAP2, MARCHF6, NETO1, NNAT, NPY2R, NR4A1, NT5E, NTRK3, OPRM1, PBX3, PCDH10, PCP4L1, PDYN, PHACTR1, PIK3R1, PNOC, PPP1R1B, RASGRP1, RELN, SCG2, SLC6A4, SRM, TAF1
Column: 41467_2022_35752_MOESM3_ESM.xlsx-Curated_markers-Strio_from_literature_searches_Crittenden_Graybiel_Frontiers_Review_2011
Caption: We analyzed snRNA-seq data by using ACTIONet20–32 (Supplementary Fig. **1**)  Supplementary Data 1

Genes (19): ACHE, CALB1, CDH8, CDK5, CHAT, CHRM1, CNR1, EBF1, EPHA4, HTR2A, HTR4, NOS1, PENK, RASGRP2, S100A6, SLC17A6, SOD2, SST, TH
Column: 41467_2022_35752_MOESM3_ESM.xlsx-Curated_markers-Matrix_from_literature_searches_Crittenden_Graybiel_Frontiers_Review_2011
Caption: We analyzed snRNA-seq data by using ACTIONet20–32 (Supplementary Fig. **1**)  Supplementary Data 1

Genes (17): ALG1, ALS2, CAVIN4, CPNE7, GTF3C1, HACE1, ITGB1BP1, KCNA2, KCNG1, MAGEC3, MCHR2, MPHOSPH6, MREG, MTF2, OTUD3, SLITRK4, ZMYND8
Column: 41467_2022_35752_MOESM3_ESM.xlsx-O-D2_markers-Unnamed_2
Caption: We analyzed snRNA-seq data by using ACTIONet20–32 (Supplementary Fig. **1**)  Supplementary Data 1

Paper: PMC9845362
